Source: Rummagene, which extracts columns of genes from supplementary tables. Genes are given as human symbols even where the study used another organism, and not in the table's order.

Genes (29): ABAT, CADM1, CLCN5, DAPK1, ELOVL2, GREM1, HEY1, IL4R, IMPA2, INPP1, KCNN3, MCAM, MORC4, MYOD1, NCOA1, NFIB, NGFR, NRCAM, PDE4B, PKIG, QDPR, SKP2, SMPDL3A, SPP1, ST3GAL5, TCF7L2, TMEM47, TNNT2, ZFP36L2
Column: or-30-02-0968.nxml--Unnamed_1
Caption: 11 and 12 target genes, respectively, were found in common with the present study (**Table IV**)  Comparison of the potential target genes of PAX3-FOXO1 in three studies (13,16, present study)DCXDUSP4 (↓)GADD45AIGFBP3 (↓)KCNN3MARCH3MCAMMEG3METMYCNMYOD1NEBLPRKAR2BTCF7L2TM4SF10ZFP36L2 (↓)

Genes (5): KCNN3, MCAM, MYOD1, TCF7L2, TMEM47
Column: or-30-02-0968.nxml--6_common_genes_in_all_three_studies_Davicioni

Genes (9): DAPK1, GREM1, KCNN3, MCAM, MYOD1, NCOA1, QDPR, TCF7L2, TMEM47
Column: or-30-02-0968.nxml--12_common_genes_in_present_study_and_Mercado

Genes (10): ABAT, IL4R, INPP1, KCNN3, MCAM, MYOD1, NRCAM, SKP2, TCF7L2, TMEM47
Column: or-30-02-0968.nxml--11_common_genes_in_present_study_and_Davicioni

Genes (12): DCX, GADD45A, KCNN3, MARCHF3, MCAM, MET, MYCN, MYOD1, NEBL, PRKAR2B, TCF7L2, TMEM47
Column: or-30-02-0968.nxml--16_common_genes_in_Davicioni

Paper: PMC3776721
